Paper: PMC8806828
Gene lists read by software from the paper's tables and supplementary files (Rummagene). Names were converted to human gene symbols, whatever the organism studied; row order is not kept.

Column: KBIE_12_1935406.nxml--Gene
Caption: (rs2234458), and TRIM31 (rs2023472), were differentially expressed in the GSE15852 dataset (p < 0.05) (**Table 1**)  Six genes of eight m6A-SNPs associated with breast cancer were differentially expressed between controls and breast cancer in the GSE15852TOM1L1ESR1MAFFTNS1EFEMP2TRIM31
Genes (6): TRIM31, MAFF, TOM1L1, ESR1, EFEMP2, TNS1
